Paper: PMC4499908
Gene lists read by software from the paper's tables and supplementary files (Rummagene). Names were converted to human gene symbols, whatever the organism studied; row order is not kept.

Column: 12711_2015_132_MOESM1_ESM.csv--symbol
Genes (38): ADCK5, BOP1, COMMD5, CPSF1, CYC1, DGAT1, EXOSC4, FBXL6, FOXH1, GFUS, GPAA1, GPT, GRINA, HSF1, LRRC14, LRRC24, MAF1, MAPK15, MROH1, NRBP2, OPLAH, PARP10, PPP1R16A, PUF60, RECQL4, RPL8, SCRT1, SCX, SHARPIN, SLC33A2, SLC39A4, SLC52A1, TONSL, ZFTRAF1, ZNF250, ZNF34, ZNF623, ZNF7
